Paper: PMC11384063
Gene lists read by software from the paper's tables and supplementary files (Rummagene). Names were converted to human gene symbols, whatever the organism studied; row order is not kept.

Column: medi-103-e39494.nxml-Table_1-ID; medi-103-e39494.nxml-Table_2-ID
Genes (6): CFHR5, FCER2, GZMB, HLA-DQA2, MBL2, MPO
